Paper: PMC3518400
Source: Rummagene, which extracts columns of genes from supplementary tables. Genes are given as human symbols even where the study used another organism, and not in the table's order.

Column: v1.xml-Table_4-Functional_gene_group
Genes (38): CXCL9, GBP2, IFNB1, CCL3L1, IFI16, CCL20, CXCL1, PNRC1, LAMP3, ISG20, IL12B, NFKB1, CXCL2, IFNL1, IL12A, TAP1, IFI44, IFIT3, ISG15, LTA, TNF, CCL5, IL6, CXCL8, IFIT1, GBP3, CCL4, IL27, CXCL10, IFI6, IFIT2, IL23A, IFI35, CCR7, CCL8, LY75, CXCL11, SOD2
